Gene lists read by software from the paper's tables and supplementary files (Rummagene). Names were converted to human gene symbols, whatever the organism studied; row order is not kept.

Genes (12): TLR4, SOCS1, IRF1, IL15, PPARA, NOS1, C3, ANPEP, TPH1, IL18, NOS3, TLR2
Column: JBB2012-718617.nxml--GEM_model
Caption: compared to control mice. Fifteen were previously associated with IBD in humans (shown in **Table 2**)  Differentially expressed genes in acute phase of DSS colitis that had been previously associated with human IBD [34]CytokineIL-6IL-16IL-22ChemokineCCL2CCL3CCL11CXCL1CXCL5

Paper: PMC3361365
